Gene lists read by software from the paper's tables and supplementary files (Rummagene). Names were converted to human gene symbols, whatever the organism studied; row order is not kept.

Genes (13): ABCB1, ABCC1, ABCG2, ACTB, CD44, CD9, GFAP, MGMT, NANOGP8, PROM1, SOX2, SOX9, TUBB3
Column: ijms-24-03242.nxml--Unnamed_0
Caption: curve stage (95 °C: 15 s, 60 °C: 1 min, 95 °C: 15 s). **Table 2**  Primer sequences used in qPCR of the gene transcriptsABCB1ABCC1ABCG2MGMTTUBB3CD9CD133CD44GFAPNANOGP8SOX2SOX9ACTB

Paper: PMC9962301
